Paper: PMC7887326
Source: Rummagene, which extracts columns of genes from supplementary tables. Genes are given as human symbols even where the study used another organism, and not in the table's order.

Column: Table_2.XLSX-Sheet2-RBP_Name
Caption: the POSTAR database to determine the relationship between the methylation sites and protein-binding sites (**Supplementary Table 2**)  Click here for additional data file
Genes (24): APC CELF1 CELF2 CELF4 CIRBP CPSF6 EZH2 FMR1 FUS MSI2 NOVA2 PABPC1 PTBP1 PTBP2 RBFOX1 RBFOX2 RBFOX3 RBM3 SRSF1 SRSF2 SRSF3 TAF15 TARDBP U2AF2
